Gene lists read by software from the paper's tables and supplementary files (Rummagene). Names were converted to human gene symbols, whatever the organism studied; row order is not kept.

Genes (5): IL13, IL4, IL5, IL17A, IL10
Column: PPUL-60-0.nxml-Table_2-Unnamed_0

Paper: PMC12569744
